Gene lists read by software from the paper's tables and supplementary files (Rummagene). Names were converted to human gene symbols, whatever the organism studied; row order is not kept.

Genes (642): GAS6, PAX5, ZBTB21, HSPA5, MSX1, HMGA1, CEBPE, DNAJC1, ZFHX2, TAF9B, SPIB, ZNF589, ANKRD1, PA2G4, PROX1, FZD1, ELF5, FOXD2, SP100, NLRP3, OVOL3, ZSCAN1, TRIM31, HSBP1, SMN1, NCAPG2, BASP1, TCF4, ZNF77, PSMD9, HOPX, BRCA1, CYTL1, MUC1, E2F2, LRRFIP1, ANKS1B, KRAS, GFI1B, DDR2, DMRTA1, ZNF322, HMX2, BMP7, DLX4, MICAL2, PRKCB, ZNF469, IL1B, IFI16, SOX5, ID4, MTPN, CD36, HEY1, S100A8, NIBAN2, ARX, TRAF1, PLPP3, CEBPZ, PTMA, DDIT3, TERF2IP, BNC2, RWDD3, AGER, HCK, LGALS9, DYRK1B, ARID3A, GATA6, UBB, SMARCA1, HYAL2, DLX1, PCBP1, ERCC1, ZNF267, CIRSR, ZNF491, ZNF549, IRF8, BEX1, RELB, KLF2, SIX3, UBA2, ZNF521, ZFAT, RBPJ, SP140, FBL, ANKRD30A, MYCBP, EXOSC9, NFKBIA, E2F1, CITED1, CTNNBIP1, TSC22D1, HOXA6, KDM1A, GTF2B, HMGN3, SOHLH2, UTF1, BACH1, TCF7L2, HIC1, SIK1, TRIM37, MYB, HOXA7, FANCA, WFS1, LHX6, CITED2, MESP1, RUNX1T1, WDHD1, LHX4, GSC, NCOR1, PARP1, IRAK3, SOX8, KLF6, TCEAL7, SCML1, ZNF232, HOXC5, ETV1, HIVEP3, CAT, UBE2L3, ID1, AHR, HES6, RGCC, ADGRF1, IL31RA, ZNF71, MEF2C, OSR2, CERS3, PHB1, FZD2, ISL2, MAGED1, E2F7, SATB1, CEBPA, CREB3L1, AEBP1, PBXIP1, APP, HES4, PAF1, ZNF438, NFATC1, FBP1, SPDEF, NFATC4, ACTN4, GCM2, CREB3L2, EDN1, MAFA, SNRPC, CREB3L4, POU3F3, CTR9, GMNN, ZNF256, FOSB, ST18, LPXN, ZKSCAN4, WNT5A, MKX, BHLHE41, RB1, TNFSF4, POU2AF1, SIRT2, DACT1, MLXIP, EBF2, BCL6B, S100A12, SPHK1, TNFRSF4, DKC1, NOP10, HOXA5, DLX5, HOXD11, PHF19, ARID5B, DACH2, MYD88, FOXN4, ZNF230, XBP1, SYK, MDM2, BCL2, TSC22D3, FOXF1, ZBTB32, TGFB1I1, DRGX, MYEF2, LRP8, PROX2, HOXC9, MSC, MALT1, CALR, REL, MYC, PRMT2, MXD1, FOXA1, HIF3A, TLE6, TAF9, NEUROD2, BTK, NAAA, ZFP28, SIRT1, FHL2, DMRT2, JUP, RNF2, SMAD9, SOX4, PTGIS, ANXA4, MAPK10, CCND1, ZNF649, RBPMS, FLI1, FOXP3, CD40, OLIG2, SGK3, NR1H3, TCF21, NTRK1, LMCD1, PPARG, IRF7, GLI1, MYBL2, ADCY1, NR2F2, ZNF367, NBN, CDK4, RFX2, ABRA, ZEB1, ESR2, RPS6KA5, FOXI1, LRP6, WNT4, ANXA3, TP73, NR4A3, SP5, FOXN3, OVOL2, PSPC1, ETS2, ATF5, TRAF5, PIH1D1, SMYD3, NUPR1, FOXJ1, XCL1, UBC, PKNOX1, IRX2, ZZZ3, ENPP2, TCF7, LTF, NPM1, ADAM8, ASCL4, HOXA10, ZNF273, ASCL3, PLA2G1B, AJUBA, IKZF1, SOX9, CD200, NFE2, ZKSCAN5, NDN, MEOX1, SMAD1, PRNP, SFMBT1, ROR1, CLOCK, IL18RAP, ZNF331, PHAX, NR2F6, ZNF423, CTCFL, RIPK2, CREM, HOXB5, CARD8, SNAPC4, ONECUT2, PRKCH, PRDM6, TBX15, HSBP1L1, CX3CR1, HAVCR2, ZNF432, BCL11B, ZBTB17, ZNF683, ICAM1, POU2F3, GPX3, ZNF440, ASCL2, MSX2, KDM2B, SRA1, EOMES, RUVBL2, JADE1, ZNF487, FOXA2, ZIC1, SOX7, PITX1, TP63, ZPR1, ASXL1, FOXM1, TNF, KLF4, HOXB4, SIM1, FIGLA, PTCH1, MEIS2, IRF4, RNF31, E2F8, CBFA2T2, ATF3, ADORA3, AKNA, STK3, ELK3, TBX18, PKD2, CD3D, STAT4, PARP15, TNFSF11, SLC26A5, SOX3, C14orf39, CYP1B1, GREM1, NLRC4, ELF3, FANK1, TXK, ZBTB18, CMKLR1, ID3, ELANE, CREB3, KIT, CREG1, STK36, BATF, MAF, ONECUT3, NR2F1, ETS1, MAML1, CRYM, HMGB1, ZNF202, TP53BP1, VGLL1, ETV2, ZNF75A, LEF1, NR4A1, ETV5, PRKCQ, H2AZ1, HAX1, PYCARD, CD40LG, MAK, HOXB6, CARD16, TCF12, ISG20, MXD3, STAT2, TBX21, TLR4, LRRC14, HOXB7, ARRB2, ZNF20, ZNF710, ZNF80, E2F5, ZNF215, ZNF665, KLF13, SOX17, WNT10B, SOX1, RUNX3, GTF2A2, SNAI1, HMGB2, MED31, SSRP1, SFRP4, SUB1, STAT5A, ERG, ZNF366, ZNF660, TNFSF18, GATA1, TLE5, HLX, HNRNPAB, ZNF208, MYCL, SNAI3, PPARGC1A, TOX, FOS, CPNE1, CEBPB, HOXB2, ID2, STK4, ZNF584, IKZF3, IRX3, BARX2, HEY2, DNMT1, HSPB7, GABPA, NR0B1, HDGF, ZNF354B, FOSL2, MAZ, TMSB4X, MIXL1, SGK1, BRF2, ACTB, TNFRSF8, MYRF, NUCKS1, CHD6, EGR3, ZNF239, FOXI2, FOXA3, LITAF, WRAP53, POU2F2, NRG1, CIB1, MIER1, ZNF623, S100A9, PHTF1, PTTG1, TGFB1, CASZ1, ZNF664, SHH, ITGB2, KAT8, MKKS, CDK7, SRI, SNAI2, EBF1, TWIST1, ZNF775, ACOD1, MTA1, BHLHE40, SFRP5, RXRG, INSM1, BATF3, IL10, GFI1, GTF2H5, HSP90B1, FLNA, WBP2, OSR1, RCAN1, SKIL, HDAC2, HIF1A, SRF, HOXB3, ZEB2, TRIB3, PSMD10, SHOX2, JUN, HOXB8, TFEB, ASCL1, ARNT2, CAV1, AGT, ZNF845, GATA2, NFKBID, IL18R1, STAT1, ZBTB16, TCF19, MYRFL, MYF6, CENPF, MED25, CPAP, PTPRN, USF2, PAX9, GSX2, NRIP1, MLXIPL, CXXC5, RORA, MYBL1, MAFB, ZNF544, ZNF510, MCIDAS, LSM10, DUSP26, TCEAL1, CDKN2A, LYL1, TRIP13, ZNF155, HEYL, TDRD3, HYAL1, CCNC, ARID5A, TAL1, RFX3, HOXA4, PIM1, TDP2, PIAS1, IL5, EIF2AK4, TFEC, HMOX1, CD34, PHOX2A, ZBTB39, CUX2, DUXA, NWD1, PAX1, C1QBP, ZKSCAN1, MYCN, PRDX2, TRIM8, CREB3L3, NR5A2, TAX1BP1, EGR2, KLF3, NFKB1, FZD4, BLZF1, ZNF599, SPI1, EZH2, SOX18, NFAM1, APEX1, HCLS1, RUVBL1, OIP5, CRTC3, LDB2, RBX1, CBX5, SSBP4, TOX3, TRIM29, TFCP2L1, RTKN2, NLRP12, BEND6, TICAM1, ZNF550, ZFP36L2, TOX2, RPTOR, TRIM34, HES2, AFF3, PRDM1, HINFP
Column: 41392_2023_1511_MOESM2_ESM.xlsx-E6a_TF_marker-Unnamed_7
Caption: to various clusters using well-established sets of marker genes (Fig. 3c and Supplementary Data **1**)  Supplementary Data 1

Genes (34): PALM2AKAP2, TBX1, PCIF1, ANKRD18A, TUBG2, TOB2, ARB2A, ZEB1, C11orf68, CKM, LGSN, ZNF396, SERPINB13, WFDC3, WDR55, SIGLEC11, FAM181A, ING1, WNT9A, USP2, ANXA4, SNCAIP, LRRC8B, CENPO, ANKK1, USF1, SEC14L4, GLB1L2, CUL7, SARS2, ARSL, EPHX2, ZNF853, HNF1B
Column: 41392_2023_1511_MOESM2_ESM.xlsx-E6b_Regulatory_unit_top_genes-From_a_publised_resource_PMID_32726565_SUPPLEMENTARY_TABLE_E6b_Regulatory_unit_top_genes
Caption: to various clusters using well-established sets of marker genes (Fig. 3c and Supplementary Data **1**)  Supplementary Data 1

Genes (46): NOP53, UQCRH, EDF1, SNRPD2, CIRBP, RPSA2, NACA2, UQCRB, EIF3H, EEF1B2, SLC25A6, EIF4B, C12orf57, HINT1, GAPDH, COX5B, PABPC1, ZNF90, EIF3L, ATP5MC3, NACA, HNRNPA1, TPT1, COX4I1, CHCHD10, ATP5MC2, COMMD6, EIF3F, ATP5PO, TOMM7, RACK1, PPIA, EIF3E, EEF2, BTF3, EEF1A1, EEF1D, EIF3G, FBL, COX7C, IGBP1, EIF3K, TSPO, SLC25A3, NPM1, RHOC
Column: 41392_2023_1511_MOESM2_ESM.xlsx-E6b_Regulatory_unit_top_genes-Unnamed_1
Caption: to various clusters using well-established sets of marker genes (Fig. 3c and Supplementary Data **1**)  Supplementary Data 1

Genes (50): EPCAM, CUTA, HSP90B1, GJC3, PFDN5, CALM2, ATP5MF, ACAT1, NSMCE1, CYP4B1, DNAJA1, GSTP1, DHRS7, ANG, DAD1, NDUFA13, MGST3, NDUFA3, SKP1, HSP90AB1, NUCB2, MAGED2, PARK7, HLA-DRB1, CHID1, NDUFC2, UBC, SSR4, UBB, SEC62, PRDX2, NANS, AZGP1, LRPAP1, LMAN2, TMEM59, NDUFA1, SARAF, B2M, AGR3, PIP, CST3, CD63, CD59, HSPA8, PRDX4, SERPINB6, CYBA, PSME2, LGALS3BP
Column: 41392_2023_1511_MOESM2_ESM.xlsx-E6b_Regulatory_unit_top_genes-Unnamed_2
Caption: to various clusters using well-established sets of marker genes (Fig. 3c and Supplementary Data **1**)  Supplementary Data 1

Genes (49): LY6D, COX7B, PRDX1, RAET1G, DEFB1, CTSB, EIF6, JPT1, DBI, TNFAIP2, KRT4, PERP, TSPO, MUC5AC, KRT13, S100A9, PI3, SPRR3, NMU, S100A8, CLIC3, CLEC2B, TYMP, TMEM40, CSTA, GDPD3, S100A11, SPINK5, CSTB, AQP3, CALML5, PYCARD, GPX1, FABP5, TMSB10, ID1, LYPD3, ELOB, HSPB1, CTSD, CYSRT1, CYBA, CALML3, VAMP8, S100A4, PDZK1IP1, CAPNS2, HNMT, ATP1B3
Column: 41392_2023_1511_MOESM2_ESM.xlsx-E6b_Regulatory_unit_top_genes-Unnamed_3
Caption: to various clusters using well-established sets of marker genes (Fig. 3c and Supplementary Data **1**)  Supplementary Data 1

Genes (48): KRT13, NMU, SFN, TMEM40, SPRR1A, DEFB1, LY6G6C, FABP5, CYSRT1, S100A9, TMPRSS11D, LGALS7B, S100A8, CSTA, SPINK5, CALML5, CAPNS2, DSC2, S100A16, PRSS3, EIF6, PSMB3, CST6, CLIC3, ELOB, TSPO, RAET1G, DBI, PERP, CALML3, CRNN, HSPB1, PDZK1IP1, LYPD3, PYCARD, SERPINB4, PSMD7, SPRR3, S100A11, KRT4, GDPD3, FXYD3, HOPX, S100A12, PI3, SERPINB13, CTSD, EMP2
Column: 41392_2023_1511_MOESM2_ESM.xlsx-E6b_Regulatory_unit_top_genes-Unnamed_4
Caption: to various clusters using well-established sets of marker genes (Fig. 3c and Supplementary Data **1**)  Supplementary Data 1

Genes (30): LMNTD1, RPS17, ITGA2, RPSA2, CWF19L2, PABPC3, NBEAL1, KRT5, RNPC3, GPR85, VWDE, MTSS1, ZNF90, H1-4, NUCLEOLIN, DRAXIN, SPRY1, HNRNPA1L2, CASK, SBF2, CCND1, PTPRZ1, GNG5B, TIPIN, NACA2, MT1X, OAF, DAPL1, ZNF525, NACA
Column: 41392_2023_1511_MOESM2_ESM.xlsx-E6b_Regulatory_unit_top_genes-Unnamed_5
Caption: to various clusters using well-established sets of marker genes (Fig. 3c and Supplementary Data **1**)  Supplementary Data 1

Genes (45): RIT1, HSPA4, PDZD8, RIN2, PAQR7, SET, SUMF2, APOBEC3C, CDC42, INSR, CBX6, GIGYF1, KCNJ2, MDM4, PTPRS, HNRNPH1, WTAP, PPP3CA, TRA2A, SAMD12, CTNNB1, RASSF3, PPP1CB, GOLIM4, TSPYL1, LRRC75A, C1orf56, AFMID, BCL10, RASGEF1B, ANKRD40, TMED4, CARMIL1, ATP1B1, CDC42SE1, SAR1A, IAH1, CHP1, GRHL2, B4GALT1, MSR1, CNOT9, B3GNT7, APOL2, PER2
Column: 41392_2023_1511_MOESM2_ESM.xlsx-E6b_Regulatory_unit_top_genes-Unnamed_6
Caption: to various clusters using well-established sets of marker genes (Fig. 3c and Supplementary Data **1**)  Supplementary Data 1

Genes (48): CD59, STATH, PKDCC, LRRC26, GNAS, TCN1, LYZ, EIF4EBP1, GATM, TMED3, PRB3, PHLDA1, GJC3, DMBT1, CXCL17, S100A1, ZG16B, LTF, BARX2, CCL28, APIP, TMEM45A, HTRA1, MIA, KCNN4, PHGDH, XBP1, PRR4, SLC12A2, DHRS7, TESC, RNASE1, LPO, PIP, NDRG2, SSR4, FOLR1, SEC11C, AZGP1, PHB1, CA2, C6orf58, CRISP3, SELENOM, PPP1R1B, HSD17B2, CLDN10, PDCD4
Column: 41392_2023_1511_MOESM2_ESM.xlsx-E6b_Regulatory_unit_top_genes-Unnamed_7
Caption: to various clusters using well-established sets of marker genes (Fig. 3c and Supplementary Data **1**)  Supplementary Data 1

Genes (46): ACAP1, CXCR6, CYTIP, CD247, IL2RG, CD6, TRAF3IP3, RHOH, ZAP70, ITGA1, FYN, LCK, KLRD1, PTPN7, CORO1A, GZMA, ZNF683, RAC2, KLRB1, TBC1D10C, CD7, GRAP2, ID2, RGL4, GPR171, CD3G, IL32, SCML4, PTPRCAP, CCL5, CD3D, KLRC1, SKAP1, BCL11B, SIT1, GZMM, CD8B, FASLG, CD48, LAT, TMIGD2, RHOF, LIMD2, CD8A, CD3E, CD2
Column: 41392_2023_1511_MOESM2_ESM.xlsx-E6b_Regulatory_unit_top_genes-Unnamed_8
Caption: to various clusters using well-established sets of marker genes (Fig. 3c and Supplementary Data **1**)  Supplementary Data 1

Genes (48): HSPA2, TSC22D1, NACA, MT1X, LDHB, BCAM, PTMA, TKT, KRT5, CIRBP, EIF4A1, EIF3D, EEF1A1, HSP90AB1, EIF4A2, CD9, PRDX2, SLC25A5, ATP5F1A, NOP53, RSL1D1, KRT15, IGBP1, ENO1, NOB1, PLP2, EIF3L, SLC25A6, RACK1, SNCA, EIF3H, NPM1, HSPD1, EIF3K, SERPINF1, EIF2A, ATP5F1B, GAPDH, HNRNPA1, BTF3, EIF3E, UBC, IMPDH2, EEF2, AHCY, ESD, NBEAL1, PABPC1
Column: 41392_2023_1511_MOESM2_ESM.xlsx-E6b_Regulatory_unit_top_genes-Unnamed_9
Caption: to various clusters using well-established sets of marker genes (Fig. 3c and Supplementary Data **1**)  Supplementary Data 1

Genes (50): TSPAN13, TMEM45A, SSR4, TTC3, SEC62, FAM3D, TMED10, FXYD3, SELENOM, XBP1, GALNT6, FKBP11, FCGBP, SLC4A4, MUC5B, CLCA2, STEAP4, RABAC1, SPCS2, ELAPOR1, HERPUD1, CXCL17, OST4, CYP2J2, TMEM59, SERP1, CLDN10, CST3, AQP5, SLC12A2, KLK11, FKBP2, MARCKSL1, TGM2, NPDC1, TCN1, AZGP1, TMED2, TCEA3, CREB3L4, TSPAN8, LRRC26, TENT5C, PDIA3, CYP2F1, C16orf89, FOLR1, ARF4, C3, INSR
Column: 41392_2023_1511_MOESM2_ESM.xlsx-E6b_Regulatory_unit_top_genes-Unnamed_10
Caption: to various clusters using well-established sets of marker genes (Fig. 3c and Supplementary Data **1**)  Supplementary Data 1

Genes (51): ATP5PB, KRT8, PSMD4, LGALS3BP, LMNA, MAGED2, MYL12B, PSME1, UBC, ATP5F1A, KRT18, BCAP31, SLC3A2, NPM1, KRT15, MDH1, ATP5F1B, ANXA2, HSPA5, LDHB, PKM, COMT, TALDO1, CD9, EIF4A1, LAPTM4A, HSP90AB1, UBB, CBR1, TACSTD2, ADH5, EPHX1, SCPEP1, MGST1, XRCC6, UNC50, HLA-A, ATP6AP2, PRMT1, RNH1, MYL12A, ITM2B, CD63, UQCRC1, TECR, TMEM59, SERPINF1, ANXA1, EIF4A3, PRDX1, SKP1
Column: 41392_2023_1511_MOESM2_ESM.xlsx-E6b_Regulatory_unit_top_genes-Unnamed_11
Caption: to various clusters using well-established sets of marker genes (Fig. 3c and Supplementary Data **1**)  Supplementary Data 1

Genes (49): SCG5, TAGLN3, ESPL1, BEX1, TCERG1L, NUP210, RAB3B, SPON2, PEX5L, DUSP26, HOXB2, NEB, MAOB, CADM2, PCSK1N, IGSF8, SMOC2, SNAP25, SUCNR1, LY6H, CHGB, IGFBP5, ASCL1, PHGR1, UCHL1, SEC11C, ELAVL4, CPE, QPCT, NRXN1, CALCA, SYT1, DNAJC12, HOXB5, OTULINL, HOXB4, SCG3, SCGN, PAK3, KCND3, GRP, BEX2, CDKN2C, KCNH6, RHBDL1, CELF4, FOXA2, SCG2, ESPN
Column: 41392_2023_1511_MOESM2_ESM.xlsx-E6b_Regulatory_unit_top_genes-Unnamed_12
Caption: to various clusters using well-established sets of marker genes (Fig. 3c and Supplementary Data **1**)  Supplementary Data 1

Genes (50): MPZL2, ALDH3A2, TACSTD2, TXN, SGK1, KLF5, PERP, S100A14, MAOA, PRDX1, RAC1, ADH7, NDFIP2, AKR1A1, ARHGAP24, ELF3, AQP3, NET1, TSHZ2, S100A16, PTPN13, PRSS23, GLTP, ZFP36L1, ANXA1, LMO7, ARL4D, DSP, TNFRSF21, KRT8, PSCA, PKM, STAP2, GLUL, TLE5, F3, LRATD1, ALDH1A1, ASS1, IGFBP3, CEBPD, ALDH3A1, OAT, ATP1A1, C19orf33, EPAS1, SDC1, LIMA1, NFE2L2, RAB25
Column: 41392_2023_1511_MOESM2_ESM.xlsx-E6b_Regulatory_unit_top_genes-Unnamed_13
Caption: to various clusters using well-established sets of marker genes (Fig. 3c and Supplementary Data **1**)  Supplementary Data 1

Genes (50): COX6C, ID3, EPHB4, SLC48A1, ADIRF, ETS2, S100A16, PERP, BHLHE40, ATP1B3, PROM2, HSPB1, ITM2B, RDX, SOX7, TNFRSF18, PRXL2A, AQP5, ID1, IER2, FXYD3, MALL, TM4SF1, TCIM, SYT8, IFITM3, CLEC2B, CSRP2, PIM3, S100A9, JUNB, MATN2, VAMP5, PHLDA2, ITGA6, ALDH3B2, SDC1, IFITM1, ID4, S100A4, DUSP23, LY6D, OCIAD2, AQP3, PTN, TPD52L1, SOX15, ID2, PPFIBP1, FABP5
Column: 41392_2023_1511_MOESM2_ESM.xlsx-E6b_Regulatory_unit_top_genes-Unnamed_14
Caption: to various clusters using well-established sets of marker genes (Fig. 3c and Supplementary Data **1**)  Supplementary Data 1

Genes (50): C11orf58, CLNS1A, SRP14, GPX4, SDHC, BRK1, UBE2D3, MEAF6, EEF1A1, HIGD2A, N4BP2L2, SYF2, EIF1B, COX7C, ERH, PCBP2, ZFAND6, HNRNPK, ATP6V1G1, MYL12B, PSMA1, VAPA, TRIR, SRSF3, UBE2N, CYCS, COMMD6, SRP9, GLUL, PABPC1, H3-3B, EID1, SUMO1, ITM2B, CCNI, PPDPF, SUMO2, H3-3A, CNBP, HINT1, GABARAPL2, NOP53, HMGN1, CLTA, CIRBP, ISCU, COX6B1, MORF4L1, NFE2L2, PTMA
Column: 41392_2023_1511_MOESM2_ESM.xlsx-E6b_Regulatory_unit_top_genes-Unnamed_15
Caption: to various clusters using well-established sets of marker genes (Fig. 3c and Supplementary Data **1**)  Supplementary Data 1

Genes (50): CLCA2, IFITM1, LAP3, EIF1AY, IFITM3, PSMB10, IDO1, DUSP23, MX1, POMP, HLA-C, ISG20, PLAAT4, MDK, S100A13, C16orf89, HLA-F, LAMTOR5, SAA1, RAC1, PSMB9, CLDN7, HLA-G, PRDX1, ZNF90, BST2, S100A6, PSME2, HLA-E, PARP9, IFI44L, IFI27, NBEAL1, LY6E, TAP1, BTN3A2, ALDH3A1, IFI16, TMSB10, ITM2B, CRYM, STAT1, B2M, HLA-A, GUK1, TYMP, PSMB8, AKR1C3, HLA-B, IFI44
Column: 41392_2023_1511_MOESM2_ESM.xlsx-E6b_Regulatory_unit_top_genes-Unnamed_16
Caption: to various clusters using well-established sets of marker genes (Fig. 3c and Supplementary Data **1**)  Supplementary Data 1

Genes (50): LPAR6, VWF, CCDC85B, OLFM1, ID2, RNASE1, ITGA6, IL3RA, ACKR1, IFITM3, KLF2, EMCN, CAV1, NPDC1, SOX18, EGFL7, TSPAN7, RAMP2, ERG, GNG11, ID1, AQP1, SELP, RBP7, FAM13C, ADIRF, RAMP3, ID4, IFITM2, SOX17, GPR146, CBR3, ADM5, HYAL2, PRCP, IFITM1, TAMALIN, TMEM204, CSRP2, STATH, CCL14, SPARCL1, COX7A1, ID3, FKBP1A, CYYR1, LDB2, HSPG2, ADGRL4, SCARF1
Column: 41392_2023_1511_MOESM2_ESM.xlsx-E6b_Regulatory_unit_top_genes-Unnamed_17
Caption: to various clusters using well-established sets of marker genes (Fig. 3c and Supplementary Data **1**)  Supplementary Data 1

Genes (51): TPT1, YBX1, FTH1, SNX3, FTL, HNRNPA1, EEF1B2, PNRC1, LDHA, PFN1, EEF2, PTMA, CHCHD10, CCNI, ALDOA, ATP5F1E, SERF2, GAPDH, PTMS, OST4, TMSB4X, EIF3H, COX7A2L, EEF1D, COMMD6, TSPO, PPP1CA, APOC1, UQCRB, SLC25A6, ARPC1B, NOP53, PPDPF, EEF1A1, AP2M1, PABPC1, SH3BGRL, NPM1, NENF, NACA, EIF1, ARPC2, TMA7, ENO1, SEC11A, GPX1, UQCRH, GPX4, RBM3, PFDN5, NPC2
Column: 41392_2023_1511_MOESM2_ESM.xlsx-E6b_Regulatory_unit_top_genes-Unnamed_18
Caption: to various clusters using well-established sets of marker genes (Fig. 3c and Supplementary Data **1**)  Supplementary Data 1

Genes (49): CST3, FKBP11, ANG, SLC35A1, CLDN22, KAZALD1, GSTM3, TSPAN8, HMGCS2, FOXA3, TSPAN13, PRDX4, AZGP1, SELENOM, RASD1, TIMP1, MUC5B, GJB1, KLK11, CLDN10, FAM3B, PYCR1, FDFT1, SEC62, CMTM8, BPIFB2, NKX3-1, SCGB2A1, FGGY, CGREF1, KDELR3, SRARP, NPDC1, FAM177B, HERPUD1, GALNT6, TCEA3, FAM3D, DNAJC10, NXPE2, TOM1L1, CREB3L4, RABAC1, ENTPD8, TMEM59, XBP1, MAGED2, CBR3, GOLM1
Column: 41392_2023_1511_MOESM2_ESM.xlsx-E6b_Regulatory_unit_top_genes-Unnamed_19
Caption: to various clusters using well-established sets of marker genes (Fig. 3c and Supplementary Data **1**)  Supplementary Data 1

Genes (49): CFL1, ARHGDIB, KRT15, SERPINF1, LITAF, HLA-DRA, CST3, TYROBP, ARPC1B, NPC2, AXL, SH3BGRL3, FTH1, NUPR1, MS4A7, OAZ1, SH3BGRL, HLA-E, FTL, LSM6, YBX1, GPX1, HLA-DMA, SERF2, SDCBP, HLA-DMB, APOC1, BRI3, S100A10, BEST1, CARD16, TXNIP, ALOX5AP, TMSB10, ACTB, MYL6, DLK2, C1orf162, TMEM230, NOP10, CAP1, TMSB4X, ATP5F1E, CD74, AIF1, GLIPR2, PFN1, IFI27, GUK1
Column: 41392_2023_1511_MOESM2_ESM.xlsx-E6b_Regulatory_unit_top_genes-Unnamed_20
Caption: to various clusters using well-established sets of marker genes (Fig. 3c and Supplementary Data **1**)  Supplementary Data 1

Genes (47): PKDCC, ETV1, DHRS7, LTF, PYCR1, PHLDA1, TMED3, SEC11C, MGLL, ZG16B, EIF4EBP1, DCXR, LPO, COXFA4, AZGP1, PRR4, CYP4X1, GNAS, PRB3, TESC, XBP1, PAIP2B, LRRC26, PDCD4, SELENOM, TCN1, CCL28, STATH, GJC3, SSR4, TECPR1, APIP, PHB1, SEC61B, RNASE1, S100A1, LYZ, SPCS2, EEF1D, CAPN12, HTRA1, DMBT1, KCNN4, GNG7, NDRG2, PPP1R1B, SLC12A2
Column: 41392_2023_1511_MOESM2_ESM.xlsx-E6b_Regulatory_unit_top_genes-Unnamed_21
Caption: to various clusters using well-established sets of marker genes (Fig. 3c and Supplementary Data **1**)  Supplementary Data 1

Genes (48): STEAP4, MDK, LYNX1, PLXNB2, CLDN7, ELF3, PLAAT4, MUC1, SYTL2, ADGRF1, LY6E, VSIG2, ALDH1A1, DUOX2, CEACAM6, HLA-B, LYPD2, RAB37, CP, TLE5, PSCA, MACC1, TC2N, ATP1B1, CD55, S100P, FUT2, ALCAM, RRBP1, SAT1, PI3, LMO7, ANPEP, S100A6, S100A16, S100A4, HLA-C, C3, ASS1, KRT7, GSTK1, F3, GOLM1, MUC4, MUC16, SORD, RDH10, CEACAM5
Column: 41392_2023_1511_MOESM2_ESM.xlsx-E6b_Regulatory_unit_top_genes-Unnamed_22
Caption: to various clusters using well-established sets of marker genes (Fig. 3c and Supplementary Data **1**)  Supplementary Data 1

Genes (47): CYB5A, TUSC3, NSMCE1, CETN2, EPHX1, POU2AF1, POLD2, TSTD1, SOD1, ST6GALNAC2, PRDX5, H3-3B, LRIG1, SRI, DMKN, PHIP, DYNLRB2, ATP5IF1, CHST9, CAPS, CKB, PLAC8, SCPEP1, AKAP9, PCDH7, CYP4B1, IGFBP2, DNPH1, GDA, HMGN3, HSBP1, ALOX15, LMO3, CFAP53, MORN2, CIMIP1, METTL27, HNRNPF, TNNT3, TMEM190, C12orf75, PRDX3, GSTP1, PARVA, SRGAP3, NUDT14, CALM2
Column: 41392_2023_1511_MOESM2_ESM.xlsx-E6b_Regulatory_unit_top_genes-Unnamed_23
Caption: to various clusters using well-established sets of marker genes (Fig. 3c and Supplementary Data **1**)  Supplementary Data 1

Genes (51): ATP5ME, TOMM7, C12orf57, ELOB, SCAND1, COX7B, NDUFB7, ATP5MF, NDUFB2, COX7A2, NDUFS6, VAMP8, COPS9, ATP5MK, SUB1, UQCRQ, COX6B1, MICOS10, TMEM219, TPT1, GPX4, SEC61G, RBM3, LGALS3, ATP5F1E, GNG5, ROMO1, ATP5MG, NDUFS5, FXYD3, JTB, COX5B, CHCHD2, COX6C, COX5A, COX7C, NDUFB4, UQCR10, COX8A, PPDPF, TMA7, SLIRP, POLR2L, GUK1, SEC61B, COXFA4, SERF2, COX6A1, H3-3A, ATP5MJ, POLR2F
Column: 41392_2023_1511_MOESM2_ESM.xlsx-E6b_Regulatory_unit_top_genes-Unnamed_24
Caption: to various clusters using well-established sets of marker genes (Fig. 3c and Supplementary Data **1**)  Supplementary Data 1

Genes (51): CHST9, SLC4A11, GLYATL2, TF, FMOD, S100B, ATP6V1B1, LAPTM4A, RARRES1, TMEM59, LXN, ANXA3, PDLIM1, UBC, CXCL17, KRT7, C3, ECI2, CES1, CTNNAL1, TMEM190, FOLR1, ABHD14A, EFEMP1, HLA-A, LAMB3, HSP90AB1, ACKR1, CD59, SHMT1, SCPEP1, GMDS, CERS4, EPHX1, HSD17B11, DUSP23, APP, IGFBP7, MED24, DDRGK1, TMEM205, MUC15, IFITM3, PALMD, MIA, CLU, SCARA3, CFI, ITM2B, VTCN1, CYP4B1
Column: 41392_2023_1511_MOESM2_ESM.xlsx-E6b_Regulatory_unit_top_genes-Unnamed_25
Caption: to various clusters using well-established sets of marker genes (Fig. 3c and Supplementary Data **1**)  Supplementary Data 1

Genes (50): CLCA2, XBP1, FAM3D, INSR, ST6GALNAC1, CYP2J2, NTHL1, RIMS1, CRYM, TUBB2A, KLK11, UCP2, TSPAN1, RABAC1, BPIFB2, HEY1, PKIB, TGM2, TSPAN8, CREB3L1, TMEM45A, MAGED2, HMGCS2, KRT18, TENT5C, MUC5B, CYP2F1, STEAP1, MSLN, C16orf89, CYB5A, TM7SF2, CXCL17, ATP12A, ADAM28, HLA-G, SELENBP1, SDR16C5, VSIG2, C3, CHP2, SEC62, CTSC, CXCL6, SLC4A4, FMO5, CLDN22, TSPAN12, TMEM205, ELAPOR1
Column: 41392_2023_1511_MOESM2_ESM.xlsx-E6b_Regulatory_unit_top_genes-Unnamed_26
Caption: to various clusters using well-established sets of marker genes (Fig. 3c and Supplementary Data **1**)  Supplementary Data 1

Genes (48): MUC1, TLE5, TCIM, ELF3, SIX3, MEIS2, TSHZ2, ASRGL1, CHKA, KRT7, HLA-C, SORD, APLP2, CA12, PSCA, AHNAK, ARRDC3, F3, PBX1, GSTK1, MEIS1, SORL1, IVNS1ABP, FUT2, FAM107A, TFCP2L1, SERINC2, RNF152, PAX7, IQGAP2, TPD52L1, TPT1, RBP1, HOMER2, SGK1, GDE1, BTG1, MPV17L, TRAK2, ZFP36L1, RIC3, EPAS1, OTX1, HSD11B2, S100A4, KLF5, CARD19, BHLHE40
Column: 41392_2023_1511_MOESM2_ESM.xlsx-E6b_Regulatory_unit_top_genes-Unnamed_27
Caption: to various clusters using well-established sets of marker genes (Fig. 3c and Supplementary Data **1**)  Supplementary Data 1

Genes (51): BUD23, HSP90AA1, CAPSL, GSTA2, CFAP141, PRDX5, TSPAN19, TSTD1, MS4A8, SERPINB6, MORN5, SKP1, CALM2, DYNLL1, CFAP299, CYP4B1, NSMCE1, AGR3, HMGN3, SOD1, DYNLRB2, TBCB, PDLIM4, EPHX1, PLAC8, IFT25, CIMIP1, TSPAN1, UBB, ANXA2, ATP5IF1, CYB5A, CALM1, TAX1BP1, SRI, MYL12B, CETN2, CYSTM1, C11orf97, AK1, FXYD1, CIB1, LGALS3, ECRG4, PSMB5, GSTP1, FAIM, RPA3, DEGS2, HSPA8, NUDT14
Column: 41392_2023_1511_MOESM2_ESM.xlsx-E6b_Regulatory_unit_top_genes-Unnamed_28
Caption: to various clusters using well-established sets of marker genes (Fig. 3c and Supplementary Data **1**)  Supplementary Data 1

Genes (49): TXN, EIF4A2, HTR3E, PLCB2, HSD17B11, BIK, CPB1, CD9, AVIL, BTC, CHAD, ACSL4, ELOVL4, B3GALT2, SPTSSB, GSTP1, ITPRID1, MGST1, SH2D6, TPM1, ANXA4, FXYD6, AK4, TAS1R3, ATP6V1D, PBXIP1, ANXA1, CYB5A, HCK, PLCG2, ADH6, GSN, POU2AF2, ALKAL1, GRK5, IRAG2, HEPACAM2, IL17RB, SEMA5A, MCUB, KRT18, ESPN, UPK1B, IL13RA1, IL10, SUCNR1, RGS13, BMX, TMEM182
Column: 41392_2023_1511_MOESM2_ESM.xlsx-E6b_Regulatory_unit_top_genes-Unnamed_29
Caption: to various clusters using well-established sets of marker genes (Fig. 3c and Supplementary Data **1**)  Supplementary Data 1

Genes (49): MYLK, FILIP1L, CTSD, PSAP, VIM, ACTG2, PPP1R14A, MARCO, ACTA2, ILK, DST, CALD1, NEXN, MSN, SMOC2, GRN, PDE5A, PNPLA6, SOD3, CRYAB, MYL9, FLNA, SYNPO2, KCNMB1, TAGLN, ACTN1, CAVIN3, PDLIM3, CNN1, ELN, DSTN, ACTB, PDLIM7, DES, MYH11, MARVELD1, FHL1, PLEKHO2, PLN, TPM1, LAPTM5, TGFB1I1, HACD1, CTSZ, CCDC3, SLC11A1, SMTN, CSRP1, TPM2
Column: 41392_2023_1511_MOESM2_ESM.xlsx-E6b_Regulatory_unit_top_genes-Unnamed_30
Caption: to various clusters using well-established sets of marker genes (Fig. 3c and Supplementary Data **1**)  Supplementary Data 1

Genes (51): C1R, FBLN1, MFAP4, TNXB, TIMP3, PCOLCE, CXCL14, CFH, SFRP4, COL6A2, DPT, TCF21, BGN, COL6A3, FBLN2, GSN, GPC3, COL1A2, MFAP5, DKK3, OSR2, COL6A1, LUM, MGP, DCN, FGF7, PDGFRL, SCARA5, LTBP4, IGFBP6, C1S, AEBP1, PI16, BICC1, RCN3, SCN7A, PODN, PLPP3, MMP2, SFRP2, MXRA8, CTSK, LTBP2, CYBRD1, PLAC9, FSTL1, TGFB3, HTRA3, PMP22, ADH1B, COL14A1
Column: 41392_2023_1511_MOESM2_ESM.xlsx-E6b_Regulatory_unit_top_genes-Unnamed_31
Caption: to various clusters using well-established sets of marker genes (Fig. 3c and Supplementary Data **1**)  Supplementary Data 1

Genes (46): GGTLC1, SLC12A8, SFTPD, ARHGEF26, EPB41L5, UPK3B, HYAL1, GAS6, IRX2, SUSD2, C1orf198, MBIP, RTKN2, DLC1, VEPH1, AGER, RNASE1, CAV1, GPRIN2, COL4A3, NDNF, LIMCH1, SLC39A8, TNNC1, NPNT, RBMS3, SLC34A2, NTM, ITLN2, CLDN18, CLIC5, PEBP4, EVA1A, SPOCK2, LRRK2, NKX2-1, JPH1, EMP2, SLC6A4, WFS1, SLC1A1, AQP4, SFTA2, ANXA3, ANOS1, NCKAP5
Column: 41392_2023_1511_MOESM2_ESM.xlsx-E6b_Regulatory_unit_top_genes-Unnamed_32
Caption: to various clusters using well-established sets of marker genes (Fig. 3c and Supplementary Data **1**)  Supplementary Data 1

Genes (49): TMEM263, GALNT7, HDLBP, FUT6, CEACAM6, VSIG2, BPIFB2, SPDEF, SLC31A1, ST6GALNAC1, PRSS23, GOLM1, SEC62, CYP2F1, FAM3D, DNAJC10, PKIB, XBP1, JTB, CD55, KCNE3, NHERF2, SMIM14, CREB3L1, FOXA3, S100P, MUC5AC, S100A13, TSPAN13, ALPL, CDC42EP5, SLC4A4, HES4, BACE2, CPD, CXCL17, TM9SF3, TSPAN8, STARD10, GALE, MLPH, MUC5B, TNFSF10, CAPN8, CRYM, CRACR2B, CP, RABAC1, TCEA3
Column: 41392_2023_1511_MOESM2_ESM.xlsx-E6b_Regulatory_unit_top_genes-Unnamed_33
Caption: to various clusters using well-established sets of marker genes (Fig. 3c and Supplementary Data **1**)  Supplementary Data 1

Genes (51): AIF1, ACTB, NUPR1, ATP6V1B2, GRN, MARCO, TGFBI, JAML, PNPLA6, PSAP, ITGB2, CFD, MSN, TIMP2, CD74, CYBA, LST1, AQP9, FLNA, CD68, SLC11A1, TGFB1, LRP1, HLA-DRB1, SPI1, LGALS1, TYROBP, HLA-DMA, HLA-DQA1, HLA-DPB1, GRINA, GPNMB, LAPTM5, TMSB4X, FXYD5, HLA-DQB1, TYMP, ARPC1B, CCDC88A, FTH1, CAPG, LCP1, C5AR1, CTSD, CTSZ, C1QA, SAMHD1, GSTO1, ACP5, CYP27A1, HLA-DPA1
Column: 41392_2023_1511_MOESM2_ESM.xlsx-E6b_Regulatory_unit_top_genes-Unnamed_34
Caption: to various clusters using well-established sets of marker genes (Fig. 3c and Supplementary Data **1**)  Supplementary Data 1

Genes (51): STAT1, PARP14, HLA-A, CASP7, EIF2AK2, STAT2, GBP3, HLA-B, B2M, HLA-E, KLHDC7B, SAMD9L, DTX3L, HLA-F, APOL1, BTN3A2, WDFY1, BTN3A1, TYMP, APOL6, SMCHD1, SLC6A6, IFI44L, PSMB9, B4GALT5, TNFSF10, HLA-C, UBE2L6, PARP9, BST2, NLRC5, MUC13, WARS1, GBP1, TRIM69, IDO1, EPSTI1, RNF213, CIITA, IFI27, OAS2, PSME2, NCOA4, TAP1, APOL2, XRN1, LAP3, GBP4, SLFN5, PSMB8, IRF1
Column: 41392_2023_1511_MOESM2_ESM.xlsx-E6b_Regulatory_unit_top_genes-Unnamed_35
Caption: to various clusters using well-established sets of marker genes (Fig. 3c and Supplementary Data **1**)  Supplementary Data 1

Genes (51): UBB, TPT1, ERGIC3, ELOB, ATP5MG, UQCRB, OST4, PFDN5, NDUFA3, NDUFA1, FTH1, COPS9, POLR2L, ST13, ATP5MC2, EIF3E, EIF4B, LAMTOR4, RACK1, SLC25A6, NACA, NDUFS5, MGLL, PABPC1, SARAF, COXFA4, EEF1A1, PHPT1, COMMD6, MGST3, NUPR1, SERP1, NAP1L1, GPX4, EIF3G, PEBP1, NOP53, TMEM258, PARK7, EEF1B2, EEF1D, EIF3L, CST3, NDUFB1, ERP29, TOMM7, FTL, ATP5F1E, SERF2, TMEM219, NDUFB2
Column: 41392_2023_1511_MOESM2_ESM.xlsx-E6b_Regulatory_unit_top_genes-Unnamed_36
Caption: to various clusters using well-established sets of marker genes (Fig. 3c and Supplementary Data **1**)  Supplementary Data 1

Genes (48): ANXA11, TXN, PSCA, EZR, ZFP36L1, PRR15, PRSS23, ANXA1, B4GALT4, CLDN4, ATP1A1, PRDX1, ELF3, GUK1, SELENBP1, H3-3A, CP, VAMP8, ST6GALNAC1, GSTP1, TMC5, ASS1, SAT1, MUC1, PLAC8, C19orf33, TLE5, TSPAN1, ALDH1A1, MUC4, PLAAT4, TACSTD2, TM9SF3, TNFSF10, SPINT2, LMO7, KRT7, ALCAM, PERP, ADGRF1, PSMB9, LGALS3, MDK, CLDN7, KLF5, RUNX1, VMP1, S100A6
Column: 41392_2023_1511_MOESM2_ESM.xlsx-E6b_Regulatory_unit_top_genes-Unnamed_37
Caption: to various clusters using well-established sets of marker genes (Fig. 3c and Supplementary Data **1**)  Supplementary Data 1

Genes (51): YWHAH, PPP1R14A, TPM2, ANXA1, CAPZB, DES, ANXA5, TACSTD2, TPM1, CFL1, CD74, IFNGR1, LMNA, ARL6IP5, ITM2B, S100A10, ACTB, PLEKHO1, ENO1, CAP1, TMSB4X, ILK, HLA-DRB1, PFN1, LDHA, ACTR3, MYLK, MYL6, ACTA2, FLNA, MYL9, PDLIM7, KRT8, EIF4A1, MYL12A, CNN1, ARPC2, TAGLN, ACTG1, ARHGDIB, COTL1, HLA-DPA1, PSME2, HLA-DQA1, ANXA2, BCHE, ARPC5, SOD3, HLA-DRA, CAPZA2, ACTN1
Column: 41392_2023_1511_MOESM2_ESM.xlsx-E6b_Regulatory_unit_top_genes-Unnamed_38
Caption: to various clusters using well-established sets of marker genes (Fig. 3c and Supplementary Data **1**)  Supplementary Data 1

Genes (51): EPHX1, LDHB, PPIB, NDUFA12, PSMB1, NTS, ATP5F1C, LAPTM4A, MDH1, ATP5F1A, MDH2, ATP5PO, PRDX4, SKP1, NDUFA9, CYC1, MT1X, NDUFS3, BEX3, DCXR, SPCS2, PRMT1, PRDX2, KRT18, GAPDH, NDUFB11, EIF3K, TMEM59, TPI1, MGST1, ATP5PB, CD9, DUT, LGALS3BP, ATP5F1B, PPA1, UQCRC1, GSTP1, KRT8, PPA2, KRTCAP3, TUBA4A, NDUFC2, PDHA1, SLC25A5, COXFA4, ATP5MC1, ECH1, GSTA4, PSME1, TECR
Column: 41392_2023_1511_MOESM2_ESM.xlsx-E6b_Regulatory_unit_top_genes-Unnamed_39
Caption: to various clusters using well-established sets of marker genes (Fig. 3c and Supplementary Data **1**)  Supplementary Data 1

Genes (50): VSNL1, FLRT3, PHYHIP, ADH7, COL7A1, SNCA, PAQR7, TNC, PDGFA, NPM1, LDHB, TSC22D1, SPRY1, SMC2, ISLR, TPRG1, KCNJ2, PLP2, ICAM4, TSLP, NPPC, ANOS1, HSPA2, SEMA5A, PRNP, PDPN, TP63, LTBP4, KRT15, AJUBA, KISS1, RASSF6, SLC1A5, THSD4, WNT10A, SULT1E1, NTF3, PSAT1, LAMB3, SNX31, SPOCK3, PTPRZ1, SNAI2, SERPINF1, DLK2, BCL11A, NTF4, KRT5, BCAM, DST
Column: 41392_2023_1511_MOESM2_ESM.xlsx-E6b_Regulatory_unit_top_genes-Unnamed_40
Caption: to various clusters using well-established sets of marker genes (Fig. 3c and Supplementary Data **1**)  Supplementary Data 1

Genes (49): APOC1, FTH1, YBX1, TYROBP, FTL, PFDN5, NKX3-1, CTSZ, GPNMB, HLA-DMA, GNAS, CD81, MARCO, GPX1, ACP5, CARD16, CFD, LRP1, PSAP, C1QA, MS4A7, GPX3, GGA2, ABCA1, GRN, SCD, MUC5B, CTSD, CD74, KLHDC8B, C1QB, MME, PLD3, LAPTM5, TMSB4X, PPT1, TIMP2, LGALS1, TFRC, ZNF589, DNASE2, BPIFB2, LYZ, SLC11A1, GRINA, NUPR1, GCHFR, GM2A, CTSS
Column: 41392_2023_1511_MOESM2_ESM.xlsx-E6b_Regulatory_unit_top_genes-Unnamed_41
Caption: to various clusters using well-established sets of marker genes (Fig. 3c and Supplementary Data **1**)  Supplementary Data 1

Paper: PMC10256976 (part 1 of 42)
